Paper: PMC6097490
Gene lists read by software from the paper's tables and supplementary files (Rummagene). Names were converted to human gene symbols, whatever the organism studied; row order is not kept.

Column: peerj-06-5207-s006.xlsx-suppl_table1-Supplementary_Table_2_Genes_selected_in_the_discovery_set_and_their_function
Caption: et al., 2002 were also considered to select the discovery set (n = 18) (**Table S2**)  Table S2. Genes selected in the discovery set and their function  Click here for additional data file
Genes (17): RPL30, RPS29, MTCH1, DARS1, RPL27, LDHA, ERGIC3, ADRM1, RPL37A, OAZ1, GAPDH, PSMC5, MKRN1, RPL5, ACTB, TSPAN31, RPS13

Column: peerj-06-5207-s007.xlsx-Standard_curve_fig2-Unnamed_9
Caption: Standard curves reflecting the linear regression (R2 > 0.9) and amplification efficiency (Fig. S2; **Table S3**)  Table S3. Raw data on standard curves and Ct value calculation  Click here for additional data file
Genes (12): RPL30, OAZ1, GAPDH, RPL37A, RPS13, TUBA1B, DARS1, LDHA, ACTB, RPL27, ERGIC3, RPL5
